Paper: PMC5444820
Gene lists read by software from the paper's tables and supplementary files (Rummagene). Names were converted to human gene symbols, whatever the organism studied; row order is not kept.

Column: pone.0178302.s008.xlsx-Sheet1-found_in_CTD_assoc_with_TSA
Caption: derivation of a TSA-responsive profile of 1,136 genes in common among 5 cell types (**S4 Table**)  TSA-responsive genes in common across 5 cell types.Genes are listed that have a padj <0.05 for differential expression due to TSA treatment in each of the cell types MCF-7, PC-3, HL-60, HL-60 differentiated with DMSO and HL-60 differentiated with All Trans Retinoic Acid.(XLSX)  Click here for additional data file
Genes (329): ABHD17B, ABHD6, ABRAXAS1, ACSL3, ADARB1, ADRB2, AFF4, AHR, AKAP8, ALAD, ANG, ANKRD12, ANKRD18A, ANKRD35, APLF, ARG2, ARHGAP26, ARHGEF3, ARID2, ATF5, ATP8A1, AURKA, BBS7, BCL2L1, BCLAF1, BHLHE40, BID, BIRC3, BMI1, BRIX1, CACYBP, CADM4, CALCOCO2, CAMSAP3, CASD1, CASP9, CBX2, CCDC82, CCNA2, CCNG2, CCNYL1, CD58, CDC7, CDON, CEP68, CHD1L, CHD2, CHRM4, CLMN, CNOT2, COIL, COL1A1, COQ7, CPSF2, CPT1C, CREM, CRISPLD2, CTPS1, CTSV, CTTNBP2NL, CUX1, DAAM1, DDX17, DEF6, DEPDC1, DHX30, DIDO1, DLX1, DNM3, DUSP4, DUSP5, ECPAS, EFNA1, EGR2, EHBP1, EML6, ENO1, ENO2, EP300, EPB41L5, EPC2, EPHB2, ERBB3, ERCC6L2, ETV5, EVI5, EWSR1, FAM117A, FAM241A, FANCM, FBXO16, FERMT1, FLNB, FMNL2, FYN, GABPA, GABPB1, GADD45B, GALNT3, GLRX, GLS, GNAI2, GNAZ, GPSM2, GRAMD1C, GRHL1, GSN, GTF2I, HDAC3, HDIP1, HECTD1, HERC5, HESX1, HIP1, HMOX1, HSDL2, HSPA2, HSPA5, IDH3A, IER5, IFI6, IFIT1, IFT57, IL6R, ING5, IRF2BP2, ITGA1, ITPR1, JADE2, JAK1, KANSL1, KAT5, KAT6B, KAT7, KBTBD2, KCMF1, KDM4B, KIDINS220, KIF3A, KLHL24, KLHL27, KLHL42, KMT5B, KPNB1, LACTB, LANCL2, LARP1B, LARP7, LIMA1, LLGL2, LMNB1, LRP8, LRRC41, LUZP1, LYST, MAK, MAP1LC3B, MAP2, MAP2K1, MAPK14, MAPK8, MATCAP2, MBNL2, MBOAT1, MCM5, MCM7, MEPCE, MERTK, METRNL, MID1IP1, MITF, MKI67, MLLT3, MSANTD3, MSL1, MSTN, MTA3, MTRES1, MTSS1, MXI1, MXRA7, MYBL1, MYC, MYCL, NCOA3, NDFIP2, NFE2L2, NKIRAS1, NMI, NOMO1, NOP16, NQO2, NR2F2, NR3C1, NRIP1, NRP1, NSMAF, NXPH3, ODAD3, OSBPL6, OSBPL8, PACSIN1, PAG1, PALLD, PAQR8, PATZ1, PCMTD1, PCYOX1L, PDE4DIP, PDP1, PDS5A, PDS5B, PELI1, PEX13, PGM2L1, PHF14, PHF23, PHIP, PIGW, PIK3CD, PLCB4, PLEKHH2, PLEKHM3, PLS1, PM20D2, PSD3, PTGR3, PURG, QSER1, RAB11FIP1, RAB33B, RASAL2, RBBP6, RBM11, RBM39, RCC2, RCN2, RECK, RELL1, RFX7, RGS2, RHEBL1, RHNO1, RLIM, RMC1, RND1, RNFT2, RPAP3, RPRD2, RPS23, RREB1, RRS1, RTKN2, SAMTOR, SAT1, SCAF11, SCD5, SCIN, SENP6, SERAC1, SERPINI1, SESN3, SETD1B, SETD7, SIRPA, SLC25A30, SLC2A3, SNX25, SORT1, SPAG9, SRSF7, STAG1, STK32C, STK4, STON1, STXBP1, STYX, SYT11, TADA1, TAF9B, TAOK3, TCF12, TDRKH, TENT5A, TENT5C, TGIF1, TIPE1, TLK1, TMEM14A, TMEM169, TMOD2, TMPO, TNFRSF10A, TNFRSF10B, TNFRSF11A, TNFRSF19, TNNI3, TNS3, TOR1AIP2, TPM4, TSC22D1, TSPAN13, UBE2H, UBR5, UBTF, UGCG, UNC119, USP24, USP3, USP49, VAMP1, VMP1, VRK2, WDR47, XBP1, YEATS4, YPEL2, ZBTB1, ZC3H7B, ZC3HAV1, ZCCHC17, ZCCHC24, ZFAND6, ZFP36L2, ZFR, ZFX, ZMYND11, ZNF277, ZSCAN16

Column: pone.0178302.s008.xlsx-Sheet1-found_in_CTD_not_associated_with_TSA
Genes (784): AAMDC, ABCA7, ABHD17A, ABHD2, ACADSB, ACBD7, ACER3, ACO1, ADAT2, ADIPOR2, ADNP, ADPGK, AEBP2, AEN, AGFG2, AGRN, AIP, AK8, ALAS1, ALG10, ALG6, ALS2, ANAPC13, ANKRD13A, ANKRD27, ANP32B, AP1S3, AP5S1, APBB3, APLP2, ARFGAP2, ARHGAP11A, ARHGEF12, ARHGEF39, ARID1A, ARID1B, ARL13B, ARL3, ARL4D, ARL5B, ARL6IP1, ARMC9, ARSK, ASF1B, ASMTL, ATAD2B, ATG101, ATG2A, ATOSA, ATP6AP2, ATP6V0D1, ATP6V1A, ATP6V1B2, ATP6V1C1, ATP6V1D, ATP7A, ATXN2L, ATXN7L2, AZIN2, BAIAP2, BAIAP3, BBS12, BBS9, BCAS4, BCL2L12, BCL6, BLTP1, BMF, BMP6, BORCS7, BPHL, BRMS1, BSG, BTF3L4, BTG2, BTN2A2, BTRC, BUD31, CACNB3, CALCOCO1, CAPRIN1, CARHSP1, CASTOR1, CASTOR2, CBFB, CBX6, CCDC12, CCDC126, CCDC148, CCDC149, CCDC157, CCDC22, CCNG1, CCNJ, CCS, CDC42EP2, CDC50A, CDC6, CDH15, CDK10, CDK7, CDKL5, CDV3, CENPB, CENPI, CEP19, CEP55, CEP76, CETN2, CFAP184, CFAP210, CHAC1, CHKA, CHMP1B, CHP1, CHRAC1, CLDND1, CLEC16A, CLIC4, CLIP2, CLPP, CLPX, CNN1, CNNM2, CNOT9, CNTF, COA7, COMMD6, COTL1, COX6B2, CPEB4, CRY1, CRY2, CSE1L, CSK, CSNK1D, CSRNP2, CSTB, CTBP1, CTDSP1, CUL1, CUL5, CUTC, CYB5R1, CYTH3, DAXX, DBF4, DCTD, DCTN6, DDN, DDX23, DEK, DENND10, DENND2C, DHX15, DIS3, DIXDC1, DLG5, DMXL1, DNAAF2, DNAAF3, DNAAF5, DNAJB11, DNAJB12, DNAJC11, DNAJC16, DNAJC17, DNAJC2, DNAJC7, DNLZ, DOT1L, DPF1, DPM1, DRC9, DTWD1, DUS3L, DYNLT3, DYRK1A, DYRK3, E2F3, E2F8, EBAG9, ECE1, EEF1AKMT3, EEPD1, EFCAB3, EFNA3, EFR3A, EIF2S2, EIF3A, EIF4A3, EIF4E, EIF5A2, ELOF1, ELP6, EPG5, ERBIN, ERGIC2, ERI1, ERMAP, ESAM, ETV3, EXOC8, EXOG, EXOSC10, EXOSC2, EXOSC8, F11R, FAM120AOS, FAM227A, FAM53C, FAM89B, FAM91A1, FASTKD2, FBXL18, FBXO3, FBXO33, FBXO4, FBXO44, FBXO48, FBXW7, FEM1A, FGD6, FGFR1OP2, FHIP1B, FKBP1B, FLACC1, FOXO4, FRS2, FSAF1, FSCN1, FXN, GABARAPL2, GAPVD1, GAR1, GARRE1, GATAD1, GCA, GCDH, GCLM, GDE1, GDF11, GEMIN4, GGT7, GINS3, GIPR, GK, GMPR, GNAI3, GNG7, GOLM2, GPC2, GPD2, GPR146, GPR155, GPS2, GSDMB, GSKIP, GTF3C1, GTF3C2, GTPBP6, H1-10, H2AC25, H2AX, H2BC11, H2BC26, HABP4, HAGH, HCFC1, HDGF, HDGFL2, HECTD3, HECTD4, HELZ2, HERC1, HIPK3, HMBS, HMGB2, HMGCR, HMMR, HNRNPA3, HNRNPAB, HNRNPD, HNRNPH3, HNRNPK, HNRNPL, HNRNPU, HSP90B1, HSPA1B, HYCC1, HYCC2, IDI1, IFI30, IFNGR2, IFT20, IFT52, IFT80, IGF2R, ING1, INIP, INO80, INO80D, INPP5A, INPP5F, INPP5K, INPPL1, INSIG1, INSIG2, INTS10, IRF1, IRGM, ITFG2, IWS1, JPT1, JRK, KANK2, KDM1B, KDM3B, KEAP1, KIAA0930, KIAA1191, KIF13B, KIF15, KIF22, KIF3C, KIN, KLF2, KLHL15, KLHL25, KLHL26, KLHL28, KSR1, LARP1, LCLAT1, LCMT1, LIG3, LMNA, LMTK3, LNX2, LPCAT3, LRFN4, LRP1, LSM11, LSMEM1, LSS, LTA4H, LTAP1, LTBR, LUC7L2, LYSET, LYSMD4, MAGT1, MAP1A, MAP1LC3B2, MAP2K7, MAP3K13, MAP3K7, MAU2, MAZ, MCOLN1, MCRS1, MDC1, MDM2, MDM4, MED20, METTL16, METTL18, METTL3, MFN1, MICAL2, MICALL2, MKNK2, MLKL, MLLT6, MLST8, MMP14, MNAT1, MOSPD2, MRM1, MRPL12, MRPL15, MRPL46, MRPS18B, MRPS22, MRPS5, MRTO4, MT1G, MTA2, MTIF2, MTREX, MYBBP1A, MYD88, MYO19, MYZAP, N4BP2, NARF, NBN, NCOA2, NDC1, NDST1, NDUFA2, NDUFAF4, NEK2, NEU1, NFKB1, NIP7, NIT1, NLE1, NOL11, NOL12, NONO, NOSIP, NPAT, NPC1, NPHP1, NR1H2, NR6A1, NRDE2, NRGN, NSD1, NUB1, NUBP1, NUDT15, NUDT19, NUP50, NUP62, NXF1, NXN, NXPH4, OAZ2, OGA, ORC4, ORMDL2, ORMDL3, PAGR1, PAIP2B, PAK1IP1, PAPSS1, PCBD2, PCBP1, PCBP3, PCNX4, PCYOX1, PDCD2, PDPK1, PDSS1, PEDS1, PEG10, PET117, PEX1, PEX26, PFKFB4, PGBD1, PGGT1B, PGM3, PGPEP1, PHAF1, PHF19, PHF2, PHF5A, PHOSPHO1, PICALM, PIGA, PIH1D2, PIM2, PINK1, PIP4K2C, PIP4P2, PIP5K1C, PITHD1, PITPNA, PLD3, PLD6, PLEKHB2, PLEKHG3, PLIN5, PLK1, PLK4, PLXNA3, PMF1-BGLAP, PNISR, POGK, POLB, POLD3, POLDIP3, POLR3E, POLR3GL, POR, PPIL1, PPIL6, PPM1B, PPM1J, PPP1R21, PPP1R9B, PPP2R5B, PPP4R3A, PPP5C, PPRC1, PRC1, PRDM15, PREPL, PRMT3, PRMT6, PRP4K, PSMD7, PSMG3, PTPN2, PTTG1IP, PUM2, PUS1, PYM1, QRICH1, QSOX1, QTRT2, RAB8B, RAD23A, RAD23B, RAF1, RAI1, RASSF5, RBBP5, RBM22, RBM4B, RBM5, RBM7, RCC1, RCC1L, RCCD1, RCOR3, REEP2, RETREG3, REV1, RFX2, RGL1, RGS19, RIC1, RIMS3, RIOK3, RMDN3, RNF11, RNF114, RNF135, RNF139, RNF14, RNF166, RNF167, RNF19B, RNF31, ROPN1L, RP2, RPL7L1, RPP38, RPP40, RRAGC, RRP1, RRP7A, RSPH3, RTTN, RWDD3, RYBP, SAFB, SAP130, SARS2, SCAF1, SCAF8, SCPEP1, SDCBP, SEC61A2, SECISBP2L, SENP2, SENP5, SEPHS1, SERPINE2, SERPINH1, SESN2, SETD3, SETMAR, SGF29, SGTB, SH3PXD2B, SHMT1, SIRAL1, SLC19A1, SLC25A20, SLC25A25, SLC25A4, SLC27A1, SLC31A1, SLC38A1, SLC39A7, SLC45A1, SLC45A4, SLC60A2, SLC7A1, SLC9A6, SLU7, SMAD3, SMARCAD1, SMARCB1, SMG1, SMG5, SMG9, SMIM15, SMPD4, SMYD5, SNAI1, SNAP23, SNAPC5, SNN, SNRNP35, SNRNP48, SNX17, SNX29, SPATA33, SPEF1, SPEF2, SPSB3, SPTSSA, SPTY2D1, SQLE, SRGAP2B, SRGAP3, SRP54, SRPRB, SRSF8, ST3GAL5, ST7, STARD10, STARD4, STARD5, STAT2, STAU1, STK17B, STK38L, STPG4, STX12, STX7, SUFU, SUGP1, SUN1, SURF6, SUV39H1, SWAP70, SWI5, SWT1, SYVN1, TBC1D16, TDP1, TEAD3, TENT4B, TESK2, TEX14, TEX2, TFAP4, TFDP1, TGIF2, THEMIS2, THUMPD1, TIAL1, TIMM21, TIPARP, TMCC2, TMEM18, TMEM185B, TMEM268, TMEM59L, TMEM81, TMEM87A, TMEM8B, TMOD1, TMPRSS9, TNFAIP8, TNRC18, TOM1L2, TOMM40L, TOPBP1, TOX4, TPMT, TPPP, TPST1, TRANK1, TRAPPC4, TRAPPC6B, TRIM13, TRIM27, TRIM44, TRIM52, TRIM62, TRIM8, TRIR, TRMT1, TRPV1, TSPYL2, TSSC4, TST, TTC21A, TTLL7, TUBA1A, TUBB2A, TUBB4A, TUBGCP3, TUFT1, TXN2, TXNDC16, TXNIP, TYW3, U2AF2, UBAP2L, UBE2E3, UBE2F, UBE2M, UBE2Q1, UBE2R2, UBE3A, UBL4A, UBTD1, UBXN1, UBXN4, UBXN8, UCK2, UHRF1, UNC50, URB2, USB1, USF2, USP13, USP22, USP7, UTP18, VCL, VCPIP1, VPS53, VPS54, VPS72, WDR19, WDR26, WDR4, WDR43, WEE1, WIZ, XPO1, XPO4, XPR1, XRRA1, YARS2, YTHDF2, YWHAH, ZBED5, ZBTB14, ZBTB33, ZC2HC1A, ZC3H4, ZC3H7A, ZCCHC14, ZCCHC8, ZER1, ZFAT, ZFP91, ZFYVE1, ZNF121, ZNF146, ZNF24, ZNF282, ZNF304, ZNF324, ZNF335, ZNF33B, ZNF367, ZNF383, ZNF562, ZNF587B, ZNF639, ZNF654, ZNF674, ZNF692, ZNF697, ZNF700, ZNF708, ZNF710, ZNF778, ZNF787, ZSCAN21, ZSCAN31, ZWILCH
